Paper: PMC11732298
Source: Rummagene, which extracts columns of genes from supplementary tables. Genes are given as human symbols even where the study used another organism, and not in the table's order.

Column: tau-13-12-2771.nxml-Table_1-Gene
Genes (10): ALG9 B3GALNT2 B3GALT2 CHPF GALNT15 GALNTL6 GLT8D2 GYS2 PYGB ST6GALNAC3
